Gene lists read by software from the paper's tables and supplementary files (Rummagene). Names were converted to human gene symbols, whatever the organism studied; row order is not kept.

Genes (92): ALDOC BBOX1 BNIP3 BNIP3L CCDC28B CCNG2 CD24 CENPV DDX21 DENND4A DOCK10 ELAPOR1 ELL2 FAM167A FBLN5 FLVCR1 FNBP1 GPER1 GPR18 H2AC6 HINT1 HLA-A HLA-B HLA-C HLA-DQA1 HLA-DQB1 HLA-DRB1 HLA-DRB5 HLA-F HLA-G HSP90B1 HYCC2 ICAM1 ID1 ID3 ID4 IGLL1 KCNN3 KLHL42 LRP8 LYAR METTL21A MT1X MTDH NAA16 NAPG NFKB2 OLFML2A P4HA1 PCLAF PDIA5 PECAM1 PLEKHO1 PLPP6 PNOC POLD4 PSMD11 RALB RAP1A RAPGEF1 RASSF6 RBIS REXO4 RGS18 RNF126 RP9 RPL27A RSRP1 RUNX3 SAMD13 SATB1 SEC24A SLC23A2 SLC25A44 SPIB SPINK2 SRRM1 SRRT TESC TFDP1 TNFSF4 TOMM40 TOP1MT TRAF4 TXNIP TYK2 UNKL WBP4 WHAMM WNT5B YPEL3 ZNF385C
Column: 1478-811X-10-43-S5.xls-Tabelle1-GenSymbols
Caption: Genes with the greatest change in expression and with an adjusted p value ≤ 0.0**5**  Additional file 5Table S4. Genes affected by BAFF treatment  Click here for file

Genes (589): ABHD6 ABI3 ADAR ADNP2 ADO ADORA2A AGPAT3 AICDA ALKBH2 ANKLE1 ANKRD37 ANKZF1 APAF1 APOL6 ARAP2 ARHGAP31 ARID5A ARID5B ARL11 ARL2 ARL6 ARRDC3 ARSK ATF7IP2 ATL2 ATM ATP2B1 B3GNT2 B3GNT7 B4GALT1 BANP BATF BCAR3 BCL11A BCL2A1 BCL2L1 BCL2L11 BCL3 BCL6 BICD2 BID BIRC3 BMP3 BMP7 BORCS6 BTG3 BTN3A3 C11orf24 C14orf132 C16orf54 C1orf56 C3orf38 CAB39L CAMSAP2 CARD8 CBX4 CCDC126 CCDC51 CCDC74B CCDC88C CCNE2 CCNG2 CCR7 CD40 CD69 CD83 CDC42EP3 CDC6 CDK17 CENPN CENPU CEPT1 CFLAR CHST10 CHST15 CIRBP CITED2 CLCN3 CLDN23 CLEC2D CMPK2 CNBP CNR1 COA5 CPEB4 CREB1 CXCL10 CXCR5 CXXC4 CYP26A1 CYP2R1 CYP2U1 CYP39A1 CYTH1 CYTIP DAPP1 DBP DBT DDIT4 DEDD2 DENND4A DNAAF2 DNAJB4 DNMBP DPP8 DRAM1 DRD1 DTX3L DUSP10 DUSP2 DUSP5 DYRK2 DYRK3 E2F1 E2F5 E2F7 EDRF1 EFNA4 EGR2 EID2B EIF1 EIF2AK3 EIF4A2 EIF4G3 ELF3 ELK3 ELL2 EML2 ENPP5 EPC1 EPC2 EPSTI1 ERCC4 ERP44 ETNK1 EVI2A EVI2B EYA3 FAM111A FAM167A FAM43A FAM78A FANCF FANCL FAS FBXL4 FBXO21 FBXO30 FGD4 FKBP15 FKRP FZD5 FZD6 GABPB1 GADD45A GADD45B GAREM1 GATC GCNT2 GEMIN6 GID4 GIT2 GLT8D1 GNA15 GNL3 GPER1 H1-10 H3-3A H3-3B HERC4 HERPUD1 HEXIM2 HEY2 HHEX HIF1A HILPDA HIVEP1 HLA-B HLA-C HLA-E HMGXB4 HRK HSD17B1 HSH2D HSPA8 ICAM1 ICAM2 ID1 ID3 ID4 IER2 IER5 IFI44 IFI44L IFIH1 IFIT1 IFIT2 IFIT3 IFIT5 IFITM1 IFITM3 IFNAR1 IFNLR1 IKBIP IL10 IL10RA IL15RA IL16 IL21R IL23A IL2RA IL6ST IL7 IL7R INF2 ING3 INO80D INPP5F IP6K2 IRF1 IRF2BPL IRF4 IRF7 IRF9 IRS1 ISG15 IVNS1ABP JADE2 JAK3 JDP2 JMJD1C JMJD6 JUNB JUND KBTBD2 KCTD1 KCTD7 KHDC4 KIAA0040 KIAA0753 KIAA2013 KIF26B KLF15 KLF6 KLHL21 KLHL23 LACTB LANCL2 LBP LDLRAD4 LEPROTL1 LMAN2L LMCD1 LMO2 LPAR5 LRIG2 LRRC32 LRRC8B LYSMD2 MAB21L1 MACO1 MAGOHB MANBA MAP3K8 MAPK14 MAPK1IP1L MARCHF9 MARCKS MAST3 MASTL MBD4 MBNL2 MCL1 MEAF6 MED21 METTL3 MFSD2A MGME1 MICAL2 MIER1 MLH3 MLLT3 MMD MOB3A MOB3C MPZL1 MSMO1 MTERF3 MTF1 MTMR9 MTRFR MX1 MXI1 MYCT1 MYLIP NAGK NAMPT NANP NAPEPLD NBPF1 NDE1 NDUFC1 NEDD4L NEDD9 NEIL3 NFKB2 NFKBIA NFKBID NFKBIE NFKBIZ NIPAL3 NKTR NMRK1 NRF1 NTF3 NUAK2 NUDT4 NUP160 NUP58 NUP62 OAS1 OAS2 OGT ORAI1 OSR2 PAFAH2 PANK1 PAQR8 PARP12 PARP14 PARP9 PAWR PCDH9 PCGF5 PCMTD1 PCYOX1 PDE4DIP PDIK1L PDZRN4 PHF11 PHF14 PIGL PIK3C2A PIKFYVE PIM1 PIM2 PLA2G15 PLEK PLEKHA8 PLSCR1 PMAIP1 PMEPA1 PML PNMA8A POFUT4 POLG2 POLH POLK PPTC7 PRDM1 PRDM10 PRDM15 PRDM2 PRICKLE1 PROSER2 PSMD11 PSMD9 PSRC1 PSTK PTAFR PTGER4 PTP4A3 PTPN3 PUS10 PWWP2A PWWP2B PXK RAB11FIP1 RAB22A RAB30 RAB39B RAB3GAP2 RAB40C RAB9A RABEP1 RABGAP1 RAD23B RAD54B RASGEF1B RASGRP1 RASSF6 RBFOX2 RBM17 RBM47 RBM8A RECK RELB RGCC RGS16 RGS18 RGS19 RGS3 RHOH RICTOR RIGI RILPL2 RIPK2 RIPOR2 RMND1 RNF113A RNF126 RNF144B RNF41 ROCK2 RPE RSAD2 RSBN1L RTL6 RUBCNL RUNX3 S100PBP S1PR2 SALL2 SAMD13 SAMD9L SAMSN1 SAP30 SAP30L SBNO2 SCAMP1 SCO2 SEC62 SEPHS2 SERTAD2 SETDB2 SGK1 SGMS1 SGPP2 SH3BP4 SIN3A SIT1 SIX1 SLA SLAMF6 SLC1A4 SLC25A36 SLC25A44 SLC2A5 SLC30A1 SLC35A1 SLC35F5 SLC39A10 SLC9A8 SLCO4A1 SLF2 SLFN5 SLITRK5 SMAD6 SMPDL3B SNAPC3 SNN SNTB2 SNX11 SNX25 SNX8 SOCS1 SOCS3 SOCS4 SOS1 SOS2 SOX2 SOX4 SP3 SPATA2 SPIB SPRED2 SRSF5 SRSF6 SS18L1 STAMBPL1 STAT1 STAT3 STIM2 STK38 STX7 SUSD3 SUSD6 SYBU SYNRG TACC1 TAF1A TAF5 TAF5L TANK TAP1 TASOR2 TCEANC2 TENT4B TET3 TGFBR2 TGFBR3 TGIF1 THAP11 THAP2 THEMIS2 TICAM2 TIPARP TLR10 TLR7 TLR9 TMEM100 TMEM222 TMEM260 TMEM63C TMTC3 TNFAIP2 TNFAIP3 TNFAIP8 TNFSF8 TOB1 TOR3A TP53INP1 TRAF2 TRAF4 TRAFD1 TRAPPC2L TRIM21 TRIM25 TRIM69 TRIM8 TRIQK TRMT1L TSC22D1 TTC32 TTC9 TXNIP UBALD2 UBE2L6 UBR5 UGCG UHRF2 UPF3A USP18 USP44 VAMP2 VEGFA VEZF1 VGLL4 VIPAS39 VLDLR VMP1 VPS13C VPS8 WEE1 WIPF1 WNT5A WTAP XKRX YEATS2 YIPF5 YJU2 YOD1 ZBED8 ZBTB10 ZBTB40 ZC3H12A ZC3HAV1 ZCCHC10 ZCCHC8 ZEB1 ZEB2 ZFAND2A ZFC3H1 ZFP36L1 ZFX ZFY ZFYVE21 ZNF140 ZNF212 ZNF248 ZNF267 ZNF280C ZNF280D ZNF529 ZNF574 ZNF589 ZNF805 ZNFX1 ZNRF1
Column: 1478-811X-10-43-S3.xls-Tabelle1-GenSymbols
Caption: chosen for further analysis (Table 1 and Additional file 2: Table S1, Additional file **3**)  Additional file 3Table S2. Genes affected by IL21 treatment  Click here for file

Genes (266): ACTR3 ALDH9A1 ALKBH2 ANKRD33B ANKRD37 ANKZF1 ANXA7 APAF1 ARHGAP31 ARL8B ARRDC3 ASB13 ASF1A ASPM ATF5 ATM AUTS2 BATF BCL2A1 BCL6 BEST3 BID BIRC3 BMP7 BNIP3 BTG2 C16orf54 C6orf136 CAB39L CACUL1 CALR CCDC88A CCNG2 CCNT2 CCR7 CD27 CD58 CFLAR CHD9 CHST15 CIITA CIRBP CLN6 CNPY2 CNR1 CXCL10 CXXC4 CYP39A1 CYP51A1 CYTIP DAPP1 DARS1 DDIT4 DDX21 DENND4A DNAJA2 DNAJB4 DNAJC12 DUSP22 EFNA3 EHD3 EI24 EIF2AK3 EIF2S1 ELF1 ELL2 ETV3 EVI2A EVI2B FAM111A FAM167A FAS FASN FBRS FHOD3 FYTTD1 FZD3 GADD45A GEMIN7 GLCCI1 GNA15 GPER1 GRINA HHEX HILPDA HLA-B HLA-C HLA-DPA1 HLA-DQA1 HLA-E HLA-G HMGCR HRK ICAM1 ICAM2 ID1 ID3 ID4 IER5 IFIH1 IKZF2 IL6ST IL7R ING3 ING5 INSIG1 IRF2BP2 IRF2BPL IRF4 JAK3 KBTBD6 KCNN3 KDM3A KLF13 KMT5A LANCL2 LARP1 LPAR5 LY9 MALL MBNL2 MBP MCM9 MDM2 METTL3 MGARP MICAL2 MLLT3 MMD MOB3A MT1X MTMR10 MXI1 MYLIP NAMPT NAP1L3 NCOA7 NEDD9 NEIL2 NFE2L3 NFKB2 NFKBIE NUCKS1 NUDT4 NUP160 OLFML2A P4HA1 PA2G4 PARP12 PATL1 PAWR PAX5 PBX2 PCBP2 PCDH9 PCGF2 PCIF1 PCMTD1 PDE4DIP PDZRN4 PFKFB4 PIGW PLCXD1 PLEK PLEKHA8 PNRC1 POFUT4 PPIF PPTC7 PRDM15 PRICKLE1 PSPC1 PTAFR PTBP1 PTGER4 PTP4A3 PTPN1 PTPN3 QSER1 RAB5C RABGAP1 RABL6 RALGPS2 RAPGEF1 RASSF2 RASSF6 RAVER1 RBFOX2 RBM47 RBM8A RELB RGCC RGS18 RGS3 RHOH RILPL2 RLF RNF126 RNFT1 RP9 RRAS2 RUBCNL RUNX3 SALL2 SAMD13 SAMSN1 SAMTOR SCAMP1 SERTAD4 SET SETDB2 SF1 SGK1 SLAMF6 SLC29A1 SLITRK5 SMAD6 SNX8 SOX11 SQSTM1 STAT1 STAT6 STK38 SUMO3 SUSD3 SYNGR2 SYPL1 TAF1D TAF5L TANK TAP1 TAPBP TBC1D1 TFDP1 THEM4 TIAM1 TLR10 TMBIM6 TMEM107 TMEM156 TMEM260 TMT1A TNFAIP3 TNFSF8 TPD52 TRAPPC2 TRIB2 TRMT6 TUT7 TXNIP UBR5 UBTF USP28 VEGFA VGLL4 VLDLR WNT10A XKRX ZC3H7A ZEB2 ZFAND4 ZFHX3 ZNF281 ZNF296 ZNF385C ZNF652
Column: 1478-811X-10-43-S10.xls-Tabelle1-Unnamed_1
Caption: by the green line. The genes are summarized within the supplementary information (Additional file **10**)  Additional file 10Table S6. Differentially expressed genes overlapping between CD40L and IL21 stimulation  Click here for file

Genes (277): ACTR3 ADAM17 ADO ALDH9A1 ALKBH2 ANKRD33B ANKRD37 ANKZF1 ANXA7 APAF1 ARL8B ARRDC3 ASB13 ASF1A ATM ATP2B1 B3GNT2 B3GNT7 BATF BCL2A1 BCL6 BEST3 BID BMP7 BNIP3 BTG2 BTG3 C16orf54 C6orf136 CAB39L CACUL1 CALR CCDC88C CCNG2 CCNT2 CD58 CIITA CIRBP CITED2 CLEC2D CLN6 CNPY2 CNR1 COX7B CREM CTBP1 CUL4A CXXC4 CYP26A1 CYP39A1 CYP51A1 CYTIP DARS1 DDIT4 DDX21 DENND4A DNAJB4 DNAJC12 DUSP22 EFNA3 EHD3 EI24 EIF2S1 ELL2 EVI2A EVI2B EXOSC9 FAM111A FAM167A FAM3C FAM76B FAS FASN FHOD3 FOXL1 FYTTD1 GADD45A GADD45B GEMIN7 GLCCI1 GPER1 GRINA HBP1 HHEX HILPDA HLA-B HLA-C HLA-DPA1 HLA-DQA1 HLA-E HLA-G HMGCR HNRNPC ICAM1 ID1 ID3 ID4 IER5 IFI44 IFIH1 IFIT1 IFIT2 IFIT3 IKZF2 IL6ST IL7R ING3 INTS13 IRF2BP2 IRF4 ITPRIP JAK3 KBTBD6 KBTBD8 KCNN3 KDM3A KIF26B KLF13 KLF6 KMT5A LANCL2 LARP1 LPAR5 LYSMD2 MAP3K8 MCM9 METAP2 METTL3 MGARP MICAL2 MLLT3 MMD MOB3A MORC2 MT1X MTMR10 MXI1 MYLIP NAMPT NAP1L3 NCOA7 NEDD9 NEIL2 NFKBIE NFKBIZ NIPA2 NUCKS1 NUDT4 NUP160 NUP58 OLFML2A P4HA1 PA2G4 PANK3 PATL1 PAWR PAX5 PCBP2 PCDH9 PCGF2 PCGF5 PCIF1 PCMTD1 PDE4DIP PDZRN4 PFKFB4 PHACTR1 PHTF2 PIGW PITX1 PLCXD1 PLEK PLEKHA8 PMAIP1 PNRC1 POFUT4 PPFIBP2 PPIF PPTC7 PRICKLE1 PSMD9 PSPC1 PTAFR PTBP1 PTGER4 PTP4A3 PUS10 PYM1 RAB11FIP2 RAB30 RABGAP1 RABL6 RAD23B RAN RAPGEF1 RASSF2 RASSF6 RBFOX2 RBM47 RBM8A RELB RGCC RGS18 RGS2 RGS3 RHOH RILPL2 RLF RNASEH1 RNFT1 RP9 RPS24 RRAS2 RUBCNL RUNX3 S1PR4 SALL2 SAMD13 SAMSN1 SAMTOR SAP30 SERTAD4 SET SETDB2 SF1 SGPP2 SIT1 SLAMF6 SLC29A1 SLC7A5 SOX2 SOX4 STK38 SUMO3 SUSD3 SYNGR2 SYNRG TAF1D TAF5L TAP1 TAPBP TBC1D1 TBL1XR1 TFDP1 THEM4 TLR10 TMEM260 TMT1A TMTC3 TNFAIP3 TNRC6A TPD52 TRAF4 TRAPPC2 TRIB2 TRIM4 TRMT6 TSPAN14 TXNIP UBR5 UBTF USP14 VEGFA VGLL4 VIPAS39 VLDLR WNT10A ZBED8 ZC3H12A ZC3H7A ZEB2 ZFAND4 ZFHX3 ZNF217 ZNF385C ZNF652 ZNF655
Column: 1478-811X-10-43-S12.xls-Tabelle1-Unnamed_1
Caption: supplementary information (Additional file 10: Table S6, Additional file 11: Table S7, Additional file **12**)  Additional file 12Table S8. Differentially expressed genes overlapping between LPS and IL21 stimulation  Click here for file

Genes (399): ABHD10 ABHD15 ABHD17B ABI3 ADO ALDH9A1 ALG6 ALKBH2 AMMECR1L ANKLE1 ANKRD33B ANKRD37 ANKZF1 APAF1 APBB2 ARAP2 ARHGAP35 ARHGEF3 ARL14EP ARL5B ARL6 ARL8B ASB13 ASF1A ATP2B1 B3GNT2 B3GNT7 B4GALT1 BATF BCL11A BCL2A1 BCL6 BEST3 BICD2 BIRC3 BKGD BMP7 BNIP3 BRD2 BTBD6 BTG3 BTN3A1 BTN3A3 C11orf24 C12orf76 C14orf132 C2CD5 CAB39L CBX2 CCDC117 CCDC51 CCNG2 CCNT2 CCR7 CD274 CD40 CD58 CD69 CD83 CD84 CDC40 CDK17 CDKN1B CEACAM1 CEPT1 CHST15 CHSY1 CIITA CIPC CIRBP CNR1 CPOX CREB3L2 CREM CXXC5 CYP26A1 CYP39A1 CYP51A1 DDX21 DEDD2 DENND2D DENND4A DGCR2 DHRS13 DIPK2A DNAAF2 DNAJB4 DNAJC12 DNMBP DTX3L DUSP10 DUSP2 DUSP22 DUSP5 E2F7 EDRF1 EFCAB7 EFNA4 EGR2 EGR3 EI24 EIF1 ELK3 ELL2 ERP44 ETNK1 ETS1 FAABTP FAM167A FANCL FAS FBXL4 FDFT1 FHOD3 FOXL1 FOXP1 FRAT2 FUCA1 FZD3 GABPB1 GADD45A GALNT7 GAREM1 GCH1 GEMIN6 GEMIN7 GFOD1 GLCCI1 GLT8D1 GOLPH3L GPER1 GPR18 GPR183 HDIP1 HERPUD1 HEY2 HILPDA HLA-DPA1 HLA-DQA1 HLA-E HMGCR HNRNPA1 HSD17B12 HSPH1 ICAM1 ID1 ID2 ID4 IDI1 IER2 IFIH1 IFNGR1 IFT38 IKZF1 IKZF2 IL21R IL2RA IL7R ING3 INSIG1 IRF2BP2 IRF2BPL IRF4 IRS1 IVNS1ABP JDP2 JUND KANSL1L KBTBD8 KCNN3 KDM3A KIAA0040 KIAA2013 KIF26B L3MBTL3 LITAF LMCD1 LMO2 LPIN1 LRRC20 LSM10 LSR LYSMD2 LZTS1 MACO1 MAPK14 MAPK1IP1L MARCKS MBNL2 MDM2 METTL3 MFSD2A MGARP MICAL2 MIER1 MKKS MLLT3 MORC2 MPZL1 MXI1 MYCT1 NABP1 NAGK NAMPT NAPEPLD NDE1 NEIL2 NEIL3 NEK6 NFKB2 NFKBID NFKBIE NIPA2 NIPAL3 NKTR NR2F6 NTF3 NUP160 NUP58 OAS1 ORC5 OSBPL11 P4HA1 PANK1 PANK3 PARP2 PARP9 PATL1 PAWR PCDH9 PCGF2 PCMTD1 PCYOX1 PCYOX1L PDE4DIP PDIK1L PDZRN4 PFKFB4 PHACTR1 PIGF PIK3R3 PIKFYVE PIM3 PLA2G15 PLCXD1 PLEK PLEKHA8 PLEKHG1 PMAIP1 PMS1 PNMA8A PNRC1 PPP1R15A PRDM10 PRDM2 PRICKLE1 PRRC2C PRTG PSPC1 PSRC1 PTGER4 PUS10 PVRIG PWWP2A RAB11FIP1 RAB21 RAB22A RAB30 RABGAP1 RAD17 RAD54B RASSF6 RBBP6 RBFOX2 RBM17 RBM4B RELB RETREG1 RGCC RGS16 RGS18 RHOH RHOT1 RILPL2 RIOX2 RNF126 RNF144B RUBCNL RUNX3 S100PBP SACM1L SALL2 SAMD13 SAMSN1 SAMTOR SAP30 SCAMP1 SEC62 SERPINB9 SGK1 SGPP2 SIAH2 SIT1 SIX1 SLAMF6 SLC25A25 SLC2A1 SLC30A1 SLC39A10 SLC7A5 SLITRK5 SMAD6 SNAPC3 SNN SNTB2 SNX11 SNX8 SOX11 SOX2 SOX4 SPIB SPRED2 SQSTM1 SRSF5 SRSF6 SSX2IP ST6GALNAC4 STK38 STX7 SUSD3 SUSD6 SWAP70 SYBU SYNGR2 SYNRG SYPL1 TACC1 TAF1D TAF5L TASOR2 TET3 TGFBR2 THAP11 THAP2 TIMM21 TLR10 TM7SF3 TMBIM6 TMEM100 TMEM107 TMEM203 TMEM222 TMEM263 TMEM97 TMT1A TNFAIP3 TNFRSF21 TNFSF8 TOR3A TRAF4 TRIB2 TRIM8 TRMT1L TSC22D1 TSHZ1 TXLNA TXNIP UBALD2 UBE2G1 UBL4A UBR2 UBR5 UGCG UHRF2 USP12 USP28 USP44 WDR76 WNT10A WNT5A WSB1 YBEY ZBED8 ZBTB18 ZBTB43 ZC3H12A ZEB2 ZFAND4 ZFP36 ZFP36L1 ZFP62 ZKSCAN4 ZNF248 ZNF267 ZNF280D ZNF589 ZNF608 ZNF652 ZNF791
Column: 1478-811X-10-43-S11.xls-Tabelle1-Unnamed_1
Caption: genes are summarized within the supplementary information (Additional file 10: Table S6, Additional file **11**)  Additional file 11Table S7. Differentially expressed genes overlapping between α-IgM and IL21 stimulation  Click here for file

Genes (310): ABCG1 ACSL1 ACTR3 ADCY3 ADGRL2 ADO AICDA ALDH9A1 ALKBH2 ANKRD33B ANKRD37 ANKZF1 APAF1 ARHGAP17 ARHGAP25 ARL8B ASB13 ASF1A ATAD1 ATP2B1 ATP2C1 B3GNT2 B3GNT7 BACE2 BACH2 BARD1 BATF BCAR3 BCL2A1 BCL6 BCR BEST3 BMP2K BMP7 BNIP3 BTG3 CAB39L CARMIL1 CASP6 CBLB CBX6 CCNG2 CCNT2 CCNYL1 CD24 CD38 CD58 CEP192 CHD1 CIITA CIRBP CNR1 CPNE5 CREM CTSB CXXC4 CYP26A1 CYP39A1 CYP51A1 DAAM1 DCPH1 DDX21 DENND4A DEPTOR DIMT1 DNAJB11 DNAJB4 DNAJC12 DUSP22 EGLN1 EI24 EIF2AK4 EIF5A2 ELAPOR2 ELL2 ENTPD4 ETF1 FAM111A FAM167A FAM3C FAS FBLN5 FCGR2B FDFT1 FHOD3 FNBP1 FOXL1 FRZB FZD2 GABRB2 GADD45A GASK1B GCSAM GEMIN7 GIT2 GLCCI1 GLRX GPER1 GPM6A GRPEL2 HAPSTR1 HBP1 HILPDA HLA-DMB HLA-DPA1 HLA-DQA1 HLA-DQB1 HLA-E HMGCR HMGCS1 HPCAL1 HSD17B7 HSP90B1 HSPA5 HVCN1 ICAM1 ID1 ID4 IFI30 IFIH1 IGF2R IKZF2 IL7R ING3 IRAK3 IRF2BP2 IRF4 KANK2 KBTBD8 KCNH2 KCNMB4 KCNN3 KDM3A KIF15 KIF20A KIF26B LAT2 LBH LEF1 LIMA1 LPCAT1 LYSMD2 MANF MAP2K3 MBNL2 METTL3 MGARP MICAL2 MLLT3 MME MORC2 MREG MRPL39 MTA3 MXD3 MXI1 MYBL1 NAMPT NEIL2 NEU1 NFIA NFKBIB NFKBIE NIP7 NIPA2 NLRC3 NREP NUB1 NUFIP2 NUP160 NUP58 OSBPL10 P4HA1 PAIP2B PANK3 PARP2 PATL1 PAWR PBXIP1 PCDH9 PCGF2 PCMTD1 PDE4DIP PDLIM3 PDZRN4 PEA15 PFKFB4 PHACTR1 PIK3C2B PLCXD1 PLEK PLEKHA2 PLEKHA8 PLXNA1 PLXNC1 PMAIP1 PNPLA8 PNRC1 PPP2R5A PRICKLE1 PRKACB PRTG PSMB9 PSPC1 PTGER4 PTPN18 PUS10 RAB30 RAB7A RABGAP1 RASSF6 RBFOX2 RELB RGCC RGS18 RHBDD2 RHOH RHOQ RILPL2 RIOK1 RMI2 RPL23 RPS24 RRAGC RRM2B RSRP1 RUBCNL RUNX3 SALL2 SAMD13 SAMSN1 SAMTOR SAP30 SEC14L1 SELENOS SGPP2 SIT1 SLAMF6 SLC15A4 SLC16A6 SLC23A2 SLC25A32 SLC2A5 SLC35E2B SLC35E3 SLC41A1 SLC44A1 SLC7A5 SMAD1 SMAD9 SOBP SOCS1 SOX11 SOX2 SOX4 SP110 SP140 SPAG1 SPC24 ST3GAL5 STAT2 STK38 SUB1 SUSD3 SYNGR2 SYNRG SYT11 SYTL2 TAF1D TAF5L TAGAP TASOR TBC1D10C TFDP2 TFEB TJP2 TLE3 TLR10 TM7SF3 TMEM187 TMT1A TNFAIP3 TNFRSF18 TNFSF4 TNRC18 TP53INP1 TRAF4 TRANK1 TRIB2 TSPAN11 TXNIP UBE2A UBR5 VNN2 VPREB3 WASF3 WNT10A XPC ZBED8 ZBTB38 ZC3H12A ZEB2 ZFAND4 ZMYND8 ZNF275 ZNF385B ZNF638 ZNF652 ZNF655 ZNF738
Column: 1478-811X-10-43-S17.xls-Tabelle1-Unnamed_1
Caption: Table S10, Additional file 15: Table S11, Additional file 16: Table S12, Additional file **17**  Additional file 17Table S13. Differentially expressed genes overlapping between LPS and α-IgM stimulation  Click here for file

Genes (620): ABCA1 ABCC5 ABCF2 ABCG1 ABLIM1 ABRAXAS1 ACOT8 ACSL1 ACTR3 ADA ADA2 ADAM9 ADCY3 ADD3 ADGRL2 ADO AFTPH AHCTF1 AIM2 AIRIM AJUBA AK2 AK3 AK4 AKAP1 ALDH6A1 ALDOC ALOX5AP AMPD2 ANK1 ANKRD33B ANKRD37 ANKRD40 ANKZF1 ANXA11 ANXA7 ARHGAP15 ARHGAP17 ARHGAP25 ARHGEF28 ARID5B ARIH2 ARLN ARRDC3 ASAP1 ASB13 ASF1A ATAD1 ATM ATP1A1 ATXN3 ATXN7L3B B4GALT6 BAG5 BATF BBOX1 BCAT1 BCL6 BCLAF1 BHLHE40 BMP2K BNIP3 BNIP3L BTG3 C16orf54 C6orf136 CAB39L CACUL1 CALR CARHSP1 CASP6 CASP9 CBLB CBX6 CCDC154 CCDC28B CCDC86 CCNDBP1 CCNG2 CCNT2 CCT6B CD19 CD24 CD38 CD58 CD86 CDC25A CDKN1C CDKN2C CDV3 CENPK CENPV CEP15 CERK CHD1 CHD9 CHERP CHL1 CHMP1B CHUK CIART CIITA CIRBP CIZ1 CKLF CLEC2B CLEC2D CNN2 COG4 COPZ1 COX11 CREB3L4 CREBZF CREM CSF2RB CUL4B CUX2 CXXC4 CYBB CYP39A1 CYTIP DARS1 DARS2 DDIT4 DDX17 DDX19A DDX21 DEDD2 DENND4A DEPTOR DGKA DHRS7 DLG2 DNAJB1 DNAJB11 DNAJB4 DNAJC12 DOCK10 DPYSL2 DRC10 DUSP10 DUSP22 EDEM1 EEA1 EEF1A1 EFCAB12 EFNA3 EGLN1 EHD3 EI24 EIF1AX EIF3J EIF4A2 EIF4E EIF4G1 EIF5B ELFN2 ELL2 ELOC EMB ENC1 ENPP3 ESF1 ESRRA ETHE1 EVI2A EVI2B EXOSC9 FABP6 FAM111A FAM162A FAM167A FAR1 FAR2 FASN FBLN5 FBXO16 FCGR2B FDXR FHOD3 FNBP1 FRZB FUBP1 FZD2 GADD45B GART GASK1B GATD3 GCHFR GCSAM GFM1 GIT2 GLCCI1 GLIPR1 GLRX GLTP GNG2 GNG7 GNL2 GPATCH4 GPER1 GPR18 GRPEL2 GTPBP4 H1-10 H2AC6 H2BC5 HBP1 HELLS HHEX HILPDA HIPK2 HLA-A HLA-B HLA-C HLA-DOA HLA-DOB HLA-DPA1 HLA-DPB1 HLA-DQA1 HLA-DQB1 HLA-DRA HLA-F HLA-G HMCES HMGCL HSP90B1 HSPA5 HVCN1 ICAM1 ID1 ID2 ID3 ID4 IER5 IFIH1 IFITM1 IFITM2 IGBP1 IGLL1 IKZF2 IL6ST IL7R ILF3 INTS8 IPO5 IREB2 IRF2BP2 IRF4 IRF8 ISG20 ISG20L2 JADE1 KANK1 KBTBD6 KCNMB4 KCNN3 KCNQ5 KDM3A KDM7A KHSRP KIAA0040 KIF26B KLF6 KLHL24 KLHL42 KLRC3 KLRC4 KLRK1 KMO KMT5A KPNA1 KPNA4 KPNB1 KYAT1 KYAT3 LARP1 LARP4 LBH LEF1 LETMD1 LMBRD1 LPAR5 LPCAT1 LRP4 LRP8 LRRC28 LRRC32 LRRC58 LRRFIP1 LSG1 LSS LTA4H LTAP1 LUC7L2 LUC7L3 LXN LY9 LYAR MAN1A1 MAN2A1 MAP2K6 MAPKAP1 MAPRE2 MCM9 MCOLN2 MEF2C METTL16 METTL18 METTL21A METTL23 MGARP MGST3 MICAL2 MIS18A MLLT11 MME MOB3A MREG MRPS25 MSRB2 MT1X MTURN MXI1 MYBBP1A MYL6B MYLIP NAA16 NAA25 NAA38 NAF1 NAMPT NAPG NARF NATD1 NBAS NBR1 NCKAP1L NDUFB5 NEIL1 NEIL2 NFATC1 NFATC2 NFKBIE NMRK1 NOL6 NOL7 NREP NRN1 NSMCE1 NUB1 NUCKS1 NUP50 NUP58 OAS1 OLFML2A P4HA1 PA2G4 PABIR2 PAIP2 PAIP2B PAPSS1 PATL1 PAX5 PBXIP1 PCBP2 PCDH9 PCGF2 PDCD4 PDE4DIP PDIA5 PDK3 PEA15 PECAM1 PELI2 PEMT PFKFB3 PFKFB4 PHC1 PHF20 PHGDH PHKB PHTF2 PIGP PIGW PIK3AP1 PIK3C2B PIK3IP1 PLAC8 PLCB1 PLCG2 PLCXD1 PLD4 PLEKHA8 PLEKHO1 PLXNA1 PMAIP1 PNOC PNPLA8 PNRC1 POFUT4 POLB POLD4 POLR1B POU2F1 PPFIA1 PPFIBP2 PPP1R9B PPTC7 PRCP PRELID3B PRICKLE1 PRKACB PRKCE PRKCH PRMT3 PRP4K PSAP PSMB9 PSMD12 PSPC1 PTAFR PTEN PTPN18 PTPRC PTPRO PUS1 PUS7 PYCARD QKI RABAC1 RABGAP1 RABL6 RAC1 RALB RAP1GDS1 RAPGEF1 RASSF6 RBBP4 RBFOX2 RBIS RBM25 RBM3 RBM47 RBM8A RELB RFK RFX5 RGS1 RGS13 RGS18 RGS2 RGS3 RHBDD1 RHOH RIDA RILPL2 RLF RMI2 RNASET2 RNFT1 RNGTT RP9 RPL31 RPL37 RPS21 RPS24 RPS6KA1 RRAS2 RSRC2 RSRP1 RUBCNL RUNX3 S1PR4 SALL2 SAMD13 SAMTOR SATB1 SCARB1 SCCPDH SEC14L1 SEL1L3 SERTAD4 SET SEZ6L SF1 SIT1 SKP2 SLAIN2 SLAMF6 SLC16A3 SLC23A2 SLC25A32 SLC25A6 SLC29A1 SLC2A11 SLC2A5 SLC35E1 SLC38A10 SLC38A5 SLC44A1 SMAD1 SMAD3 SMAP1 SMIM20 SNTA1 SNTB2 SOCS1 SOX2 SP140 SPAG1 SPG11 SPINK2 SRGN SRP72 SRRT ST3GAL5 ST8SIA4 STAP1 STAT2 STAU1 STAU2 STK38 STRBP STXBP6 STYXL1 SYNCRIP SYTL1 SYTL2 TAF1A TAF1D TAGAP TAPBP TBC1D10C TBC1D24 TBCK TBL1X TBL1XR1 TCEA2 TCERG1 TES TESC TFDP1 TFDP2 TFEB THAP8 TIPRL TLR1 TLR10 TM7SF3 TMEM107 TMEM187 TMEM223 TMEM259 TMEM33 TMEM71 TMSB10 TMT1A TNFAIP3 TNFSF4 TNRC6A TOMM40 TOP1MT TP53INP1 TPD52 TRAF4 TRAK1 TRAM2 TRANK1 TRAPPC2 TRIB2 TRIM22 TRMT11 TRMT6 TRPC6 TSC22D3 TSNAX TSPAN11 TSR3 TUBGCP3 TUBGCP5 TXNIP U2AF2 UBAP2L UBE2H UBLCP1 UBR5 UBTF UPF1 USP31 USP36 UTP14A UTP15 VAV2 VEGFA VGLL4 VLDLR VNN2 VPS8 VWA8 WASF3 WDR1 WDR43 WDR54 WNT5B YPEL1 YPEL3 YPEL5 ZBED8 ZBTB10 ZBTB35 ZC3H12A ZEB1 ZFHX3 ZNF385C ZNF395 ZNF711 ZNF738 ZNF766 ZNRF2
Column: 1478-811X-10-43-S19.xls-Tabelle1-Unnamed_1
Caption: Table S12, Additional file 17: Table S13, Additional file 18: Table S14, Additional file **19**  Additional file 19Table S15. Differentially expressed genes overlapping between LPS and BAFF stimulation  Click here for file

Genes (261): ACTR3 ADO AMMECR1L ANKRD33B ANKRD37 ANKZF1 ANXA7 ARID1A ARL6IP6 ARPC5L ARRDC3 ASB13 ASF1A ATF5 ATM BATF BCL6 BIRC3 BNIP3 BRD4 BTG1 BTG3 C11orf58 C12orf76 C16orf54 C1orf56 C6orf136 CAB39L CACUL1 CALR CARD8 CCNG2 CCNT2 CD27 CD58 CDKN1C CFLAR CHAF1A CIITA CIRBP CLEC2D CUX1 CXCR4 CXXC4 CYP39A1 CYTH1 CYTIP DARS1 DAZAP1 DCP2 DDIT4 DDX21 DENND2D DENND4A DHTKD1 DNAJA2 DNAJB4 DNAJC12 DPP8 DUSP22 E2F7 E2F8 EFNA3 EHD3 EI24 ELF1 ELL2 EP300 EVI2A EVI2B EXOSC9 FAM111A FAM167A FANCF FASN FHOD3 FLT1 FOXO1 GADD45B GLCCI1 GPER1 HBP1 HERC4 HEY2 HHEX HILPDA HLA-B HLA-C HLA-DPA1 HLA-DQA1 HLA-G ICAM1 ICAM2 ID1 ID3 ID4 IER5 IFIH1 IKZF2 IL6ST IL7R IRF2BP2 IRF4 KBTBD6 KCNN3 KDM3A KIF26B KLF13 KLF6 KMT5A LARP1 LPAR5 MASTL MCM4 MCM9 MGARP MICAL2 MMD MOB3A MRNIP MSI2 MT1X MTA1 MTF1 MX1 MXI1 MYLIP NAMPT NBPF1 NEIL2 NEK6 NFATC2IP NFKB2 NFKBIE NUCKS1 NUP58 OLFML2A ORAI2 OTUD7B P4HA1 PA2G4 PAQR8 PATL1 PAX5 PBX2 PCBP2 PCDH9 PCGF2 PFKFB4 PHTF2 PIGW PLCXD1 PLEKHA8 PMAIP1 PMS1 PNRC1 POFUT4 POU2F2 PPFIBP2 PPIF PPTC7 PRICKLE1 PRRC2C PRTG PSMD11 PSPC1 PSRC1 PTAFR PTBP1 PTPN1 RAB5C RABGAP1 RABL6 RAPGEF1 RASSF6 RBBP6 RBFOX2 RBM47 RBM8A RCOR3 RELB RGS16 RGS18 RGS2 RGS3 RHOH RILPL2 RLF RNF126 RNFT1 RP9 RPL13 RPS24 RRAS2 RREB1 RUBCNL RUNX3 S1PR4 SALL2 SAMD13 SAMTOR SEPHS2 SERTAD4 SET SF1 SF3A1 SIT1 SLAMF6 SLC25A44 SLC29A1 SOCS4 SON SOX2 SPATA2 SPIB STK38 STX7 SYPL1 TACC1 TAF1D TAF4B TANK TAPBP TBL1XR1 TCF3 TET3 TFDP1 TLR10 TMT1A TNFAIP3 TNFAIP8 TNRC6A TPD52 TRAF4 TRAPPC2 TRIB2 TRMT1L TRMT6 TXLNA TXNIP UBE2G2 UBR5 UBTF USP42 VEGFA VGLL4 VIPAS39 VLDLR WAC WASF2 YOD1 YY1 ZBED8 ZBTB35 ZC3H12A ZFHX3 ZNF281 ZNF296 ZNF385C ZNF654 ZNF789
Column: 1478-811X-10-43-S13.xls-Tabelle1-Unnamed_1
Caption: Table S6, Additional file 11: Table S7, Additional file 12: Table S8, Additional file **13**  Additional file 13Table S9. Differentially expressed genes overlapping between BAFF and IL21 stimulation  Click here for file

Genes (845): ABAT ABCA1 ABCA6 ABCE1 ABCF2 ABCG1 ABHD17C ABLIM1 ABRAXAS1 ACACB ACAP1 ACSL1 ACSL3 ACTR3 ADA2 ADAM17 ADD3 ADGRL2 AGFG1 AICDA AIM2 AIRIM AK2 AK3 AK4 AKAP1 AKAP13 ALCAM ALDH9A1 ALDOC ALKBH2 ANAPC7 ANK1 ANKRD33B ANKRD36 ANKRD37 ANKZF1 ANXA11 ANXA7 APAF1 APOO ARFGAP3 ARHGAP15 ARHGAP17 ARHGAP25 ARHGEF2 ARHGEF28 ARL8B ARLN ARRDC3 ASAP1 ASB13 ASF1A ASPM ATAD1 ATM ATP11C ATP1A1 B4GALT2 BACH2 BAG5 BATF BBOX1 BCAS4 BCAT1 BCL2A1 BCL6 BCLAF1 BCR BEST3 BID BLK BLOC1S6 BMP2K BMP7 BNIP3 BNIP3L BRI3 BTBD19 BTG2 BTK BTN2A2 BTNL9 C16orf54 C6orf136 C8orf33 CAB39L CACUL1 CALR CAMKK2 CARHSP1 CARMIL1 CBLB CBX5 CBX6 CCDC28B CCDC85C CCDC86 CCNDBP1 CCNG2 CCNQ CCNT2 CCT6B CD19 CD22 CD24 CD37 CD38 CD47 CD52 CD58 CD79A CD86 CDC25A CDKN2C CENPV CEP128 CEP152 CERK CFDP1 CHD1 CHD2 CHD9 CHEK2 CHL1 CHMP1B CHST12 CIAPIN1 CIBAR1 CIITA CIRBP CIZ1 CKS1B CLEC2B CLN6 CLPTM1L CNN2 CNNM2 CNPY2 CNPY3 COG4 COL9A3 COPG2 COX11 CREB3L4 CREB5 CREBZF CREM CSF2RB CSTPP1 CTDSP2 CTSC CUL4B CUX2 CXXC4 CYBB CYC1 CYP39A1 CYP51A1 CYTIP DAAM1 DARS1 DCPH1 DDIT4 DDX17 DDX18 DDX19A DDX21 DENND1B DENND4A DENND5B DEPTOR DEXI DGKA DHCR7 DIMT1 DLAT DLG2 DMXL1 DNAJA1 DNAJA2 DNAJB1 DNAJB4 DNAJC12 DOCK10 DOK3 DRC10 DTD2 DUSP10 DUSP22 EBF1 EDEM1 EEA1 EFCAB12 EFHD2 EHD3 EI24 EIF1AX EIF2AK4 EIF2S1 EIF3J EIF4A2 EIF4A3 EIF4B EIF4E EIF4G1 EIF5 EIF5B ELAPOR2 ELL2 ELMO1 ELP4 ELP6 EMB ENC1 ENPP3 ENTPD4 EPB41L4B ESF1 ESRRA ETF1 ETHE1 EVI2A EVI2B FAM111A FAM111B FAM135A FAM162A FAM167A FAR2 FAS FASN FBLN5 FBXL20 FBXO15 FBXO16 FCGR2B FDFT1 FDXR FGD3 FHOD3 FKTN FLOT1 FNBP1 FOXP1 FRZB FUBP1 FUCA1 FXR1 FYTTD1 FZD2 GADD45A GASK1B GATD3 GCHFR GCSAM GEMIN7 GFM2 GIT2 GJC1 GLCCI1 GLIPR1 GLRX GLS GLTP GNA13 GNAZ GNB5 GNG7 GNL2 GPATCH4 GPER1 GPM6A GPR18 GRINA GSPT1 GTPBP3 GTPBP4 H1-10 H2AC6 HBP1 HEATR3 HELZ HHEX HILPDA HLA-A HLA-B HLA-C HLA-DMA HLA-DMB HLA-DOA HLA-DOB HLA-DPA1 HLA-DPB1 HLA-DQA1 HLA-DQB1 HLA-DRA HLA-E HLA-F HLA-G HLTF HMCES HMGCR HMGCS1 HNRNPC HPCAL1 HSD17B7 HSP90B1 HSPA14 HSPA5 HSPB1 HSPD1 HVCN1 HYOU1 ICAM1 ID1 ID2 ID3 ID4 IER5 IFI16 IFIH1 IFITM1 IFITM2 IFRD2 IGF2R IGLL1 IKBKE IKZF1 IKZF2 IL4R IL6ST IL7R ILF3 ING3 ING4 INTS3 INTS8 IP6K2 IQGAP2 IRAK3 IRF2BP2 IRF4 IRF8 ISG20 ISG20L2 ITPKB JADE1 JAK2 JAK3 JUND KANK1 KANK2 KBTBD6 KCNA3 KCNH2 KCNMB4 KCNN3 KCNN4 KCNQ5 KDM3A KHSRP KIAA0040 KIAA0586 KIAA1549L KIF20A KIZ KLF12 KLF13 KLHL24 KLHL42 KLRC3 KLRC4 KLRK1 KMO KMT5A KNTC1 KPNA1 KPNA4 KPNB1 KREMEN2 KYAT1 KYAT3 LAMTOR4 LANCL2 LARP1 LARP4 LAT2 LBH LDLRAD4 LEF1 LETMD1 LOXL2 LPAR5 LPCAT1 LRP4 LRP8 LRRC32 LRRC58 LRRFIP1 LSG1 LSS LTA4H LTAP1 LUC7L2 LUC7L3 LXN LY9 LYAR MAN1A1 MAP2K3 MAP2K5 MAP2K6 MAPRE2 MARF1 MAT2A MBNL2 MBP MCM9 MCOLN2 METTL16 METTL18 METTL21A METTL23 METTL3 MGARP MGST3 MICAL2 MIS18A MLLT11 MLLT3 MME MOB1B MOB3A MREG MRPL39 MRPS26 MRS2 MSRB2 MT1X MTA3 MTMR1 MTMR10 MTMR4 MXD3 MXI1 MYBBP1A MYBL1 MYLIP MYLK NAA25 NAAA NAF1 NAMPT NAP1L1 NAP1L3 NAPG NARF NATD1 NBAS NBEA NBN NBR1 NCOA7 NDUFB5 NEDD9 NEIL2 NEK3 NFATC1 NFATC2 NFKBIE NIP7 NLRC3 NLRP7 NMRK1 NOL6 NOL7 NREP NRN1 NSMCE1 NUCKS1 NUDT4 NUP160 NUP50 OAS1 OAS2 OGA OLFML2A OSBPL10 OSBPL3 OTUD6B P4HA1 PA2G4 PAIP2 PAIP2B PAN2 PAPSS1 PAQR3 PARP4 PATL1 PAWR PAX5 PBXIP1 PCBP2 PCBP3 PCDH9 PCED1B PCGF2 PCGF5 PCIF1 PCMTD1 PDCD2L PDCD4 PDE4DIP PDIA5 PDIA6 PDK3 PDLIM3 PDZRN4 PEA15 PECAM1 PEF1 PELI2 PEMT PFKFB3 PFKFB4 PFKM PHF19 PHF20 PHGDH PHKB PIGW PIK3AP1 PIK3C2B PIK3CD PIM2 PLAC8 PLCB1 PLCG2 PLCXD1 PLD4 PLEK PLEKHA2 PLEKHA8 PLEKHO1 PLXNA1 PNOC PNPLA8 PNRC1 POFUT4 POLB POLD4 POLR1B POLR1F POLRMT POU2F1 PPHLN1 PPIF PPP1R18 PPP1R9B PPP2R5A PPP3CC PPTC7 PRELID3B PRICKLE1 PRKACB PRKCE PRKCH PRMT3 PRMT6 PRP4K PRPF39 PSAP PSMA5 PSMD12 PSPC1 PTAFR PTGER4 PTP4A3 PTPN18 PTPN2 PTPN22 PTPRC PTPRO PUS7 PYCARD QKI RAB21 RAB27A RABAC1 RABGAP1 RABL6 RAC1 RALB RAP1A RAP1GDS1 RAPGEF1 RASGRP2 RASSF2 RASSF6 RBBP4 RBFOX2 RBIS RBM25 RBM3 RBM33 RBM47 RBM5 RBM8A RELB RELN REXO2 RFC1 RFX5 RGCC RGS1 RGS10 RGS13 RGS18 RGS3 RHBDD1 RHBDD2 RHOH RILPL2 RLF RNASET2 RNF115 RNFT1 RNGTT RP9 RPL31 RPL37 RPP40 RPS21 RPS24 RPS6KA1 RPS6KB1 RRAS2 RRM2B RRP1B RSRP1 RUBCNL RUFY3 RUNX3 RXYLT1 S100Z SALL2 SAMD13 SAMSN1 SAMTOR SATB1 SCARB1 SEC14L1 SEC61A1 SEL1L3 SERTAD4 SET SETDB2 SEZ6L SF1 SGCE SHQ1 SKP2 SLAIN2 SLAMF6 SLC15A4 SLC16A3 SLC18B1 SLC1A4 SLC23A2 SLC25A13 SLC25A32 SLC25A46 SLC27A4 SLC29A1 SLC2A11 SLC35E1 SLC35E2B SLC35E3 SLC39A11 SLC41A1 SLC44A1 SLC71A2 SLC7A11 SMAD1 SMAD9 SMAP1 SMIM14 SMIM20 SNTA1 SOBP SOX11 SP110 SP140 SPAG1 SPC24 SPG11 SPIB SPINK2 SPIRE1 SPTBN1 SQLE SRP72 SRRT SRSF2 SRSF3 ST3GAL5 STAM2 STAP1 STAT2 STAT6 STAU1 STAU2 STK38 STRBP STXBP6 STYXL1 SUB1 SUMO3 SURF2 SUSD3 SVIP SYNCRIP SYNGR2 SYT11 SYTL1 SYTL2 TAF1A TAF1D TAF5L TAGAP TAP1 TAPBP TASOR TBC1D1 TBC1D10C TBC1D24 TBCK TBL1X TBL2 TES TESC TFDP1 TFDP2 TFEB THEM4 TIAL1 TIMM17A TIMMDC1 TLE3 TLK1 TLR1 TLR10 TMED2 TMED3 TMEM107 TMEM201 TMEM250 TMEM259 TMEM260 TMEM71 TMT1A TNFAIP3 TNFRSF18 TNFSF4 TNRC6A TOMM40 TOP1MT TP53INP1 TPD52 TRAM2 TRANK1 TRAPPC2 TRIB2 TRIM22 TRIM38 TRMT6 TRNT1 TRPC6 TSC22D3 TSNAX TSPAN11 TSPAN31 TSR3 TTC19 TTC27 TUBGCP3 TUBGCP5 TWSG1 TXNIP UBAC1 UBAP2L UBE2A UBE2G1 UBE2H UBE2J1 UBR3 UBR5 UBTF UMODL1 UPF1 USP3 USP36 USP9Y UTP15 VAV2 VEGFA VGLL4 VLDLR VNN2 VOPP1 VPREB3 VPS13B VPS4A VPS8 VWA8 WASF3 WDR1 WDR33 WDR43 WDR54 WNT10A WNT5A WNT5B YPEL1 YPEL3 YPEL5 ZBTB10 ZC3H11A ZC3H7A ZEB1 ZFAND4 ZFHX3 ZFR ZNF266 ZNF292 ZNF385B ZNF385C ZNF395 ZNF566 ZNF638 ZNF652 ZNF711 ZNF738 ZNF775
Column: 1478-811X-10-43-S15.xls-Tabelle1-Unnamed_1
Caption: Table S8, Additional file 13: Table S9, Additional file 14: Table S10, Additional file **15**  Additional file 15Table S11. Differentially expressed genes overlapping between CD40L and LPS stimulation  Click here for file

Paper: PMC3566944 (part 2 of 2)
